Paper: PMC2577112
Gene lists read by software from the paper's tables and supplementary files (Rummagene). Names were converted to human gene symbols, whatever the organism studied; row order is not kept.

Column: 1475-2875-7-211-S1.xls-Sheet1-Prey
Caption: positives. The resulting dataset consists of 456 interactions, involving 203 P. falciparum proteins and 3**1**  Additional file 1Curated list of interactions identified between Plasmodium falciparum and human protein fragments  Click here for file
Genes (296): ABCA5 ABLIM1 ABR ACAP3 AKAP12 ALMS1 AMBP ANGPTL3 ANK2 ANK3 ANKRD26 ANKRD35 AP2B1 APOA1 APOB APOE APOH ARFGAP1 ARPC3 ATP1A1 ATP9A ATXN10 BAG3 BAG4 BIVM C4A C4B CACNB2 CACNB4 CADPS2 CALM2 CAMLG CARMIL1 CBLN1 CCDC136 CCDC144A CCDC88A CCT7 CD2AP CDC42BPB CDK11B CDK5RAP2 CDKN1B CEP170 CEP170B CEP57 CEP63 CFHR5 CHGB CHKA CKAP5 CLIP1 CLMN CLSTN1 CLU CNKSR2 CNNM2 CNOT11 CNTNAP1 CTNNA1 CTNND2 CYTH3 DIPK2A DLG5 DNAJC7 DNM1 DSP DST DYNC1H1 EEA1 EHBP1 EPB41 EPB41L1 EPB41L3 EPHA5 EPHX1 EPN1 EPS15 EPS8 ERRFI1 EVI5 EZR F5 F7 FABP1 FAM135B FAM13B FAM32A FEM1C FGFR2 FGL1 FLNB FRY FTH1 FTL FUNDC1 GABARAPL2 GAK GAS7 GC GCC2 GDAP2 GOLGA3 GOLGA4 GOLGA8B GOLM1 GPATCH3 GPATCH8 GPRASP1 GPRASP2 GRB10 HAMP HAUS3 HDLBP HP HRG HSP90AA1 HSP90AB1 HSP90B1 HSPA5 HSPA8 HSPA9 HYPK IFIT1 IFIT3 IFT20 IQGAP2 ITGB1 ITGBL1 ITIH1 ITIH4 KATNIP KCNQ2 KHDC4 KIAA0408 KIF15 KIF1A KIF1B KIF21A KIF5A KIF5B KIF5C KIFAP3 KLC1 KLC2 KLHL5 LAMA4 LAMB1 LAMB2 LCOR LGALS3 LRRTM1 MADD MAGED1 MAP1A MAP4K4 MAPK8IP3 MAPRE2 MARCHF7 MARK3 MCF2L MIA3 MID1 MITD1 MPDZ MPRIP MT2A MTOR MYH10 MYH15 MYH9 MYO18A MYO1E MYO5A MYO5C MYO6 MYO7A NDEL1 NEO1 NF2 NFASC NTRK2 OAF OCLN OS9 PALMD PARD6B PATJ PCLO PCM1 PCSK6 PDCD10 PDCD6IP PDE4DIP PDIA4 PDIA6 PDLIM5 PDZD8 PEX19 PEX5L PIBF1 PIN4 PKD1 PLEKHB1 PLEKHG5 PLEKHO1 PPFIA1 PPFIA3 PPP1R16B PPP1R17 PPP2CB PPP3CA PRKACB PRKCB PSD3 PTPRD QSER1 RAB23 RABEP1 RABGAP1 RABGEF1 RCN1 RIC8B RMDN1 ROBO1 ROCK2 ROGDI RSBN1L RUFY3 RUNDC1 SCAPER SCG3 SCLT1 SEC13 SEC31A SERINC1 SERPINA1 SERPINC1 SKI SKIC3 SLC35G2 SNRK SORBS2 SORL1 SPOCK1 SPOCK2 SPTAN1 SPTB SPTBN4 SRGAP2 SRP72 STAB1 STIP1 STK10 STK3 STRN STX1A STX1B STX3 STX4 SYNE2 TAB2 TANK TAX1BP1 TBCB TBK1 TF TFG TIAM1 TJP1 TLN1 TOM1L2 TOR1AIP2 TRAF1 TRAK1 TRIO TTC3 TTR UNC13C UNC79 UTRN VTI1B VTN WASF3 WDR47 WHAMM YTHDF1 YTHDF2 YWHAB YWHAE YWHAG YWHAQ ZMYM5 ZNF521 ZNRF3 ZYX
